Paper: PMC6249114
Source: Rummagene, which extracts columns of genes from supplementary tables. Genes are given as human symbols even where the study used another organism, and not in the table's order.

Column: v1.xml-Table_1-Target
Genes (5): CNR1 PPP1R1B PDE1B PDE10A DIO2
